Paper: PMC6176466
Source: Rummagene, which extracts columns of genes from supplementary tables. Genes are given as human symbols even where the study used another organism, and not in the table's order.

Column: fncel-12-00329.nxml--TLR
Caption: and may alter its phenotypes, which could control the evolution of neurodegenerative processes (Table **1**)  Expression and potential roles of TLR in neurodegenerative conditionsTLR2TLR3TLR4TLR5TLR7TLR9
Genes (6): TLR9, TLR4, TLR3, TLR5, TLR7, TLR2
